Source: Rummagene, which extracts columns of genes from supplementary tables. Genes are given as human symbols even where the study used another organism, and not in the table's order.

Genes (5): C2 C3 C4A C5 ID1
Column: RA-OLF-D6RA04405K-s001.pdf-0-Pocket; RA-016-D6RA04405K-s001.pdf-0-Pocket

Paper: PMC13458976
